Gene lists read by software from the paper's tables and supplementary files (Rummagene). Names were converted to human gene symbols, whatever the organism studied; row order is not kept.

Genes (82): NDUFB10, UQCRH, COX7B, NDUFV1, COX6B1, MT-ND1, ATP5MC1, ATP5F1E, NDUFA2, UQCR10, ATP5MC3, COXFA4, NDUFS5, NDUFB7, MT-CYB, NDUFA7, COX4I1, ATP5F1B, NDUFV2, NDUFA10, UQCRQ, ATP5PF, UQCRC2, COX7A1, MT-CO3, ATP5MF, SDHC, NDUFA6, NDUFB1, NDUFA5, NDUFS6, COX8C, NDUFA13, NDUFA12, NDUFB8, ATP5PB, MT-ND5, SDHD, COX5A, NDUFS2, NDUFS1, ATP5F1C, MT-CO2, COX4I2, NDUFS4, NDUFS8, NDUFA11, NDUFS7, NDUFB11, ATP5MC2, COX7B2, NDUFA3, COX6A1, NDUFS3, NDUFA8, NDUFB3, COX7A2, ATP5F1A, NDUFB9, COX8A, UQCRFS1, ATP5MG, NDUFB5, COX5B, NDUFAB1, UQCRC1, ATP5ME, ATP5F1D, COX6A2, UQCR11, MT-ND2, ATP5MGL, ATP5PO, UQCRB, ATP5PD, COX7C, SDHB, COX6C, SDHA, NDUFB6, MT-CO1, COX6B2
Column: 41523_2020_162_MOESM4_ESM.xlsx-Sheet1-Supplementary_Table_3_Differentially_expressed_proteins_in_the_mitochondrial_electron_transport_chain
Caption: enrichment of mitochondrial components in this small set of DEPs (Fig. 5d, p = **3**)  Supplementary Data 3

Paper: PMC7272425
